Source: Rummagene, which extracts columns of genes from supplementary tables. Genes are given as human symbols even where the study used another organism, and not in the table's order.

Genes (6): F5 F3 F2 F7 F8 ATP5PF
Column: v1.xml-TABLE_III-Label

Paper: PMC7484854
